Paper: PMC11100403 (part 1 of 3)
Source: Rummagene, which extracts columns of genes from supplementary tables. Genes are given as human symbols even where the study used another organism, and not in the table's order.

Column: sj-xlsx-1-bbi-10.1177_11779322241251563.xlsx-SupplementaryTable01_resCTSig-Supplementary_Table_01_Differentially_expressed_genes_for_the_CT_contrast
Genes (2250): FCRL3, ITIH3, PYHIN1, SLC16A6, STYK1, HSBP1L1, ANXA3, CD22, UBASH3A, HTR7, PANX2, CR1, DRP2, CORO2B, GRIP2, SP140, OPLAH, RUMY1, SCGB3A1, B3GNT7, RASGEF1C, CA2, LRRIQ1, HOXA7, FAIM2, KBTBD13, HOXA9, C3orf80, TRPV4, FGF5, BHLHE40, CD72, CD14, RRM2, DNAAF3, NCF4, FLRT3, AKAP19, MDFI, MASP1, PAK3, CASP10, CD28, NYAP1, ARHGDIB, MME, KCND1, GFPT2, CHRM3, FGL1, ARSL, VTN, GPT2, IL4I1, ZCCHC18, JPH1, CD19, LCNL1, PRAM1, FHOD3, LAMP3, BLK, PLCH1, RIMS2, SCN4A, HOMER2, HOXD4, SKA3, ADIRF, CXCL3, OTC, RBFOX1, ADORA1, ODAD3, CD177, CYP4B1, PDE6B, PTGER1, PHACTR1, CHRDL2, NPY1R, NME5, APOL6, CD36, FRAS1, ANKRD1, GRM7, ANK3, ZBTB16, SGCD, PF4, JAKMIP1, MSI1, CD37, TCHH, B3GALT2, MPO, FSD2, KCNIP2, GRID1, AMPD3, GATA5, DAO, FITM1, ABI3, RTP5, ITM2C, P4HA3, CYGB, DLX1, PDZRN4, SLC68A1, WFIKKN2, KIF4A, SYNPO2, NCAPH2, NOVA2, IRAG2, TOP2A, CXCL1, ANKEF1, SIGLEC7, SUCNR1, ADRA1D, BNC1, TNFRSF9, OTOF, EOMES, TBX20, KIR2DL4, SH3RF2, ZNF488, FGFR4, GPAT3, CSPG5, C2orf66, TRIM72, MPEG1, SYT3, FBP1, E2F2, PLIN5, PKP2, CDCP1, RNF122, LAIR1, KCNK17, TMEM156, GIMAP2, ACOT4, CLEC12B, KLK5, SNX22, FSCN1, IQGAP2, PRSS12, LRRC10B, ZNF208, VCAN, KLRC1, CPT1C, ICAM3, CSTA, EN1, TUBB1, GPR85, COMP, HKDC1, HPSE2, PMP2, CYTH4, PLLP, IL18RAP, TRIM61, SLC16A13, PLA2G2A, SLAMF8, FCRL6, LEP, NLGN1, INMT, SPTSSB, PROM1, WAS, AMIGO2, TMEM82, ZNF80, LFNG, SPOCK3, HAPLN4, PARP15, MCF2L2, DPYS, ARAP2, ZNF608, APLNR, GFRA3, EDN2, P2RX6, LCN10, GPM6B, ITGB2, EPHB2, NOSTRIN, APC2, GLT1D1, NT5DC2, RTP4, CIMAP3, DBX2, CEACAM1, ROBO2, AVPR1A, FRMD4B, SYCE1, OBSCN, GAPT, QPRT, ADRB1, ZNF547, IFITM10, CD96, PRTFDC1, ANO9, VNN2, SCIN, UBXN10, ZNF99, ADAM23, DAB1, PAK5, PTPN7, MYO1G, PLA2G7, SNX20, DOCK8, RASEF, SLA2, FOXD1, NCAPG, ITIH5, VAMP8, WDFY4, SP5, KCNB2, ZNF114, YPEL4, ARMH1, EMILIN3, ESPN, CRHR2, OTUB2, KLRB1, HOXC5, BTN3A3, PRRG3, MRC2, NRCAM, LY96, KCNE5, TUBB4A, CMTM7, SOWAHD, GALNT6, VENTX, GPR160, EFNB3, ANO4, ADAMTS8, PRLR, DUOX1, BUB1, GRID2, GZMK, FRMPD3, CTH, FAM78A, TRIM46, DLX6, ASPG, SEMA5A, ARHGAP8, PRDM1, CCDC184, BOK, WNT3, LIPC, SH3TC2, GJB2, SOST, PPP1R1B, SELPLG, LILRA1, PARVG, ATP8B3, APOBEC3B, UNC13C, RBM47, KCNAB1, NRP2, HOXC12, MAEL, TCIM, SAMSN1, REEP6, CASP1, SLC2A5, RASL10A, RIMS1, PTK7, PROK1, NEK2, TMPRSS5, BCL11B, CDON, C4BPB, NOG, ALKAL1, DPEP3, CCL3L3, PAMR1, TPBGL, DOCK4, NOL4, MT3, COL4A6, GZMB, MUC3A, IFI27, ANGPTL8, PIK3R5, SPINT1, SIGLEC11, KIF18B, PPP4R4, KMO, BEGAIN, SRCIN1, NR4A3, LIMD2, IGF2BP3, ERICH5, CCR4, WNT10A, ENC1, ANKRD2, SFRP2, SYNGR3, DBH, JAK3, APBB1IP, ADCYAP1, TUBA3D, AMPH, RGS18, ICAM5, HOXC6, NR2E3, ZFAND5, OCA2, P2RY1, BMP8B, POPDC2, KIF18A, PADI4, PLAT, SLA, CFP, TMEM145, SLC25A21, BATF, ALDH1L1, CATSPERB, DIRAS1, CLMP, SCN8A, FOSL2, KCNK2, FHIT, RAB37, MT1G, CHI3L2, CD247, LRRC43, TF, MCEMP1, NPTX2, KCNA3, L1CAM, ENG, PPM1N, MELTF, PC, MYC, RAB38, ADGRB1, AQP6, SPP1, KIF5A, PYCR1, SYK, GADD45G, SSUH2, LBX2, RORC, GDF15, DIPK1C, VAV1, MFSD2A, IMPG2, SGPP2, MGAM, PM20D1, ASF1B, KRT222, SEMA5B, LYZ, STEAP3, MLKL, ELOVL3, TTK, DLX3, IL33R, CCDC178, CAV3, WNT5A, TMC8, CD3E, BAMBI, ABO, SIX2, FGF9, ARHGAP25, EPHA8, CACNA1I, SGCG, COLGALT2, DNASE1L3, MAP10, APOBR, SLC27A6, KCNK12, FCN2, SPN, SULT1C2, APCDD1L, MFNG, CDCA2, AREG, CD300LF, TLL2, SIGLEC14, FABP5, ANOS1, XCL2, SEL1L2, GLI1, HS3ST3B1, CD300LG, JPT1, RASGRF1, SIGLEC9, PALMD, SLITRK5, LHCGR, ERBB3, TMEFF2, CCDC88B, ZMYND15, ACADL, PSTPIP1, CHD5, RAPSN, TNN, RPRML, CYBA, IRF8, RET, BDKRB2, PTAFR, C1QTNF9, PTPRE, LRRN2, FBN2, PTPN5, ABCA10, DNAH14, TMEM132C, CBX2, ADGRE2, CEACAM21, CD3G, TBX15, WDR49, CIART, TMEM61, CLVS2, ACTN2, FTCD, P2RY14, RDH10, NOTCH4, DUSP5, CYSLTR2, DCAF12L2, PNLIPRP3, IRX2, MND1, LAMB3, TMEM125, EMX2, BEST1, GPSM3, PRKCQ, CD300A, FGD2, ZNF683, PIANP, SLC25A48, ST6GALNAC2, EFCC1, ART4, ARL11, NEFH, GAS7, SIRPB2, TRIM58, ZMAT4, ANKRD22, TFAP2C, PRUNE2, SNAI1, STAB1, KCND3, PPP1R1C, IL27RA, PCYT1B, ELAVL4, CARD16, WNK2, RXFP2, SNAI3, RBM20, MAP4K1, SPTBN5, NSUN7, HLA-DQB1, FBXO16, TAC1, MYOZ3, ASPHD1, NDRG4, C5orf63, LILRA2, RHOB, ZNF98, DTX4, SIRPG, S100P, MYH15, FOXD3, CRHBP, TUBB3, IZUMO1, CTSC, PIF1, SERPINB9, FGFBP2, SOX2, NPY5R, SKIDA1, STAC2, PAX9, CD86, KIAA1217, C2CD4D, IGSF11, E2F8, KCNQ1, CACNA1A, XAF1, SIGLEC10, VWA3A, SLC15A3, DIO3, CCDC141, FASLG, OAF, HAMP, SYNGR1, TRIM17, SLFN13, KCTD4, STARD8, DCHS2, METTL9, TES, WSCD1, DPY19L2, TIAM1, C11orf21, NELL1, VWA7, PCDH20, EXOC3L4, SLC24A4, ITGAL, THBS2, GPM6A, CLMB, PIK3AP1, CATSPERD, RARRES1, APOC1, PDE8B, ITGAX, P2RY2, TMEM26, MGAT3, ADAMTS2, RAD54L, MCF2, BAIAP3, NRG1, IZUMO1R, RCVRN, ACACB, AIF1, MS4A4A, FRAT1, IL34, NT5DC3, PRR33, PLAC8, HOXA2, CXCL13, FLT4, CMTM5, CD6, CIMAP1B, EMCN, SNX10, PECR, MYRF, KIF20A, CCL19, IL33, AIFM3, CNTN5, IL1RN, RAVER2, SULT1B1, TLR6, NKD1, AURKB, HAPLN1, TUSC3, WNT2, LPAR6, NR1D1, ADRA1B, MRGPRE, OAS1, DNAAF11, FGD5, AGMAT, CD163L1, COL23A1, CRTAM, LRRC73, IQGAP3, FRRS1L, MS4A14, LGI3, PLPP4, LAT2, SASH3, CTNNA2, INSRR, CIT, CXCR3, TJP3, SMTNL2, DDX25, GCKR, PIMREG, GAP43, GPRC5B, JUP, KLHL26, SPON2, CD180, IL12RB1, COL11A1, CD69, CSF1R, FMO1, MAGEL2, ATRNL1, CNTN2, PWWP3B, FGFR2, TMEM176A, DEPDC7, TPH1, CMKLR2, ADAMTSL2, SLC45A3, CEBPE, SGK1, ZNF117, RAC3, TRAT1, MARCKSL1, MILR1, IQSEC3, HOXB7, SHISA9, H2BC9, KCNJ12, CTXN1, SORBS2, LY9, TOR4A, ARHGAP15, ATAD3C, CD4, CHAD, TLR1, CCRL2, DPP4, KLRC3, PCBP3, ERP27, TRPV3, FKBP11, ZFHX3, RPRM, SDS, MYO1F, ABLIM3, TMEM178B, SIRPB1, NRROS, TMIGD2, TMEM132A, IRF6, GPT, CLEC4F, FBXO32, MYO10, MRO, SIGLEC1, HLA-DMA, KRT17, ZAP70, CD74, PLAC9, CDH1, ITGA4, GATA3, DAPP1, SPX, SLCO2B1, LUM, ATG9B, PDE10A, CECR2, LILRA5, CPA4, PNMA6A, MTHFD1L, KCNJ1, DNAI3, KLF17, ADA2, PPP2R2B, DNAJC22, OPN4, MS4A4E, CIITA, RELN, COX6B2, TLE2, GNA14, MGST1, KLRK1, ELANE, CD8A, KLHDC8A, TCF7, MEIKIN, SLC6A15, PI16, SLFN12L, UGT8, CST7, DACH2, PCLAF, SHC4, MRC1, TSPAN33, NCAM2, CNTN6, ITK, CDK1, MESP2, TASP1, SMIM35, ESRRG, KCNJ2, ARHGAP30, CRACD, HCAR2, ARHGEF15, PMAIP1, SLC7A8, CD40LG, LMOD3, ARNT2, RPS6KA1, C14orf180, HMCN2, HECW2, PKMYT1, ACKR3, TNFRSF25, CDCA7L, CPXM1, SPINK2, XKR4, CHAC1, SCHIP1, GAL3ST1, S100B, ESPL1, TRIM50, SYTL2, PCDH9, PBK, DLGAP5, CIMIP2A, H2BC26, CD300E, MPZ, KCTD16, FAM135B, FASN, CD79B, NT5C1A, CD79A, KIF21B, ARL4C, ANGPTL4, GCGR, MYZAP, LRAT, SHC2, SLC7A4, SLC10A4, DNAJC12, TDRD5, PTPN6, TSACC, VNN1, CARD11, PCLO, CDC45, SERPINA1, SELE, CALB2, GZMH, COL28A1, SDK1, TLL1, PDE6G, CTSS, KCNC3, ANKRD29, ARRDC5, SOX18, NKX6-1, RNASE3, ACRBP, ASRGL1, NOS3, SERPINA3, NDNF, SLC5A7, CD209, TMEM63C, NPTXR, TMEM139, SCML4, FUT7, COLEC11, TREM1, IL15RA, PSD4, CTLA4, CFHR1, LRRC17, IGFBPL1, SULT1A2, GPR82, CD80, NAALAD2, DAW1, DLX2, DOK5, CBFA2T3, SLC11A1, TAGAP, H2AC8, PLAAT5, S1PR4, HTRA3, PBX4, ADAMTSL3, RASSF4, HOXA6, JAM2, SH3TC1, CARMIL2, CSF2RA, SCIMP, PLA2G5, HASPIN, TMEM273, LCN6, FBLN2, CADM2, IL22RA1, CCL22, ACSL6, RBM24, CLEC7A, HCN2, TRPC3, EVA1A, LTF, TM4SF18, MRGPRD, HJURP, DOC2A, SMOC1, SLC19A3, CCDC88C, TROAP, DSC3, CD7, SMIM43, RNASE2, DNAH9, CD48, C16orf89, TSPEAR, FCN3, NKX3-2, CYP4F3, TSPAN32, GPAM, GNAO1, CREB3L1, KLK1, TIPE2, ANKRD55, GAS2L2, CACNA2D3, ZNF730, TREM2, HMOX1, FCAR, GPR158, AOAH, GZMM, LVRN, CYP2J2, ST6GALNAC1, PCP4, NKD2, IL6, TLR4, SGK2, SULT1A1, GRIN2B, HLA-DRA, TCF21, NCOR2, SLC16A12, MAPK12, PPARG, SH3BP1, ALX4, RUMY4, POU3F2, PXDNL, DDIT4, GPR174, SOWAHA, SLC52A3, FCGR3A, TUBB2B, SEMA6B, IGSF9, FAM169A, CDC7, CDC25C, CD207, ADGRE1, ETNK2, ACKR5, MLPH, PLK5, CDH15, CBLN1, MAPK11, ACAP1, MMP15, RCAN3, TNFRSF19, RAB39A, ALOX15B, ASIC1, NRXN1, HSPA1B, CLEC10A, CD53, SIDT1, NLRP12, BST2, DTHD1, NFKBID, MYH14, CPNE6, PCDH11Y, PTPRQ, BHLHE41, CYSLTR1, FERMT1, MAPK10, HES5, TNFRSF18, HMGCLL1, CA4, DSC2, HS3ST3A1, ALPL, STARD5, MYBL2, RBP1, ADGRB2, APOA1, FREM2, SPIRE2, LST1, GJA3, NCF1, IL17B, MSX2, DOK3, NEBL, ASPA, PIK3CG, NMB, CNN1, DLL1, TRAF3IP3, IL36R, RNASE1, ASGR1, P2RY6, ALOX5, PTPRT, PTPRH, UBE2C, NAA11, G0S2, HMCN1, BAIAP2L1, DSG2, DAPK1, VAT1L, CLIC3, RHPN1, B3GALNT1, HLA-DPA1, CXCL11, HLA-DOB, REP15, RGS4, SMTN, BUB1B, OLR1, ACAN, LRRC4C, LRG1, UNC45B, KIF1A, SHISA3, GPR153, PLCG2, HOXB2, MCOLN2, C16orf54, FABP4, ABHD1, FCGR2A, HBEGF, TSHB, RBP4, NICOL1, GCNT2, FYB1, TREML2, TTLL6, PDE9A, TBC1D10C, ASGR2, PTPRJ, ADA, GRIK3, ZDHHC19, BDNF, SYN2, PTGDS, CCDC80, DHH, NLRP9, HAS1, HOXA5, RASGRP4, CXADR, ADGRB3, SLC37A2, KLHL14, FAM167B, HDC, COCH, FNDC4, COL4A3, SPIB, KRT81, LRGUK, TMEM38B, GABRA2, TTN, HTR2A, LY86, TMEM132E, ERICH4, GDF6, DEFB1, ZFHX4, GPIHBP1, GFAP, HOXB8, INAVA, ABCG2, GPRIN3, CYBB, FOLR3, GLDC, PRR5L, GREM2, CASP5, COL21A1, CIMIP6, IL2RG, DHRS9, PAQR6, FPR3, HPN, GNG2, SH2D1B, CD84, CD34, MYO18A, TYRO3, APBA2, USH1C, CCL14, TMEM179, SULT1C4, HOGA1, PDK3, NXNL2, RIPK3, S100A12, CSF3R, CRTAC1, EPHB4, SLC6A4, SLC38A4, CRYM, C3AR1, FBXO2, PGCKA1, GPR84, LSAMP, C3, LILRB4, AKR1C1, IFNLR1, SH3GL3, SAPCD2, MYO3A, KCNH4, ZNF676, S100A9, POU2AF1, CNGA1, APOBEC2, COL13A1, RBP5, CXCL6, HMMR, F11R, ABCA8, SNCA, LTB, HLA-DRB1, GBP5, CD38, LHFPL1, ARHGAP4, RHOH, LYVE1, DUSP2, HSPA6, PNCK, SACK1F, TMEM150C, TK1, SLC18B1, SLC26A9, LUZP2, PCSK6, DUSP4, TMEM88, KCNJ5, CHN2, COXFA4L3, PPP1R3C, ADAMTS14, GNG4, TXK, LAX1, APOL1, GPR34, S100A1, CHP2, LCK, LCP1, FCER2, CEP55, HOXA4, LMTK1, NIM1K, SCGB3A2, CYP11A1, PCDH15, RNF125, PTPRZ1, ABRACL, SPC25, CLDN7, ADAMTS4, SLC9A3, KNDC1, HLA-DOA, TRIB1, ADGRG3, GTSE1, NIPAL3, EDARADD, BIRC5, CSRP1, FZD3, LYPD5, TNFSF8, ADRA2C, MEI1, ACE2, TTYH1, CSF2RB, DTX1, TMEM169, RAB3C, RASGRP1, UBE2T, HLA-DRB5, ILDR2, CAMK2B, CENPA, TXLNB, HAS2, TRIM29, ST6GAL2, NSG1, HOXD9, SCN2A, GPRIN1, PRKAG3, MSR1, LILRB2, ORM2, PRRG4, PRXL2A, RAC2, PGBD5, TMEM52B, FFAR4, NPAS1, AMN, KCNG1, ACSL1, PLCE1, PRSS36, CXCR6, ABCA9, HAP1, HHAT, CD8B, C1QB, SAA4, FERMT3, CD2, DISC1, ZC3H12D, DOK2, TRPM6, CETP, MYO7A, DUSP8, AQP2, GFI1, TMEM255A, TMEM181, WNT10B, DSTN, GLDN, ARHGAP18, MMP19, NOS1, TENT5B, MMP17, TMEM130, TTC39A, CDK5R1, GALNT13, ARHGEF16, CNR1, AGPAT2, ST6GALNAC5, NFIL3, HLA-DMB, HMGCS2, BCL6B, TMTC2, DPEP2, PDE3B, MYO3B, CDCA7, WT1, KCNAB2, ASB9, SSTR5, ABCB1, FAXC, SIX1, H2BC5, RPH3AL, PGD, GPR83, THEMIS2, SEMA3G, KNL1, SFRP5, FCMR, BCAS1, DENND2D, TNFSF9, LAG3, STAC, RASSF2, HPCAL4, TSHR, ENTPD2, TRIM14, JAK2, DEF6, PAQR4, ACTA1, OLFM2, TNFRSF13C, SLITRK2, CPLX1, RGS5, ENHO, C1QC, KDELR3, SKA1, GMFG, THSD4, GAS2L3, RAB7B, ARL4AP5, TRABD2A, CLEC12A, DACT2, ICOS, CALHM6, PRCD, TASL, SHISAL2A, GPR18, DYNLT5, TYMP, KCNS2, SIGLEC12, GPHA2, NAT1, LHX6, BARX1, KRT8, NFE2, RASL12, C19orf38, CEACAM3, SERPINB2, FA2H, PCDH12, PTN, LMTK3, FGD3, STRA6, PPP1R16B, CADM4, PRPH, B3GNT3, PITX1, HEXD, SEL1L3, CYYR1, CCR5, NLRP2, ALDH1A2, NTN1, IGSF6, EGR2, CKAP2L, HCST, SLC44A3, WIF1, NUSAP1, COL20A1, SALL1, CRLF1, XPNPEP2, PTCHD1, PTPRC, SKAP1, AVPI1, ACSL5, MYCL, SOX8, VAV3, HK3, ZNF331, PAPLN, MEX3A, ENTREP2, KCNT1, LOXHD1, NODAL, CENPM, KRT16, RNASE6, TNFRSF11B, GPR65, ADGRG5, GPD1L, APOBEC3D, KLHL6, SULT4A1, ID2, SSC4D, MORN3, MOXD1, CLCA2, TBX21, TESPA1, SNCAIP, C2orf72, CXCL5, BIN2, UHRF1, THEMIS, SEC14L6, DENND2A, CARTPT, CCDC68, INPP5D, HOXB4, ENAM, HOXC8, CCDC175, SOCS3, NPFFR1, DUOXA1, TENM2, GDF5, CD70, KLHL31, NPL, CHADL, LRCOL1, HCK, ALX1, GPR68, TNNC1, NPTX1, CACNA1S, PRR19, GLYCTK, CDH8, MLC1, TNFSF14, SLIT1, RBPMS2, HOXC4, BTNL9, RAG1, MS4A6A, STEAP4, OTOA, CAPN6, FXYD2, EPN3, CCL26, TTC22, TOX, ELOVL2, PTPRD, ZNF469, MUC12, GJC3, FAM171A2, NIBAN3, PRKAR1B, KCNG2, CLGN, TNFRSF11A, STC1, LGI2, VWA2, TFR2, ANTXRL, AGAP2, CD68, MYOM3, ARHGEF39, ARRB1, IL7R, HP, C14orf39, PLA1A, TMEM132B, FRMD5, BCL2A1, FLVCR2, IDO1, NR2F1, TVP23A, FSD1, SNX31, SCGN, LILRB5, ELOVL7, OASL, VIP, SECTM1, E2F7, IL18R1, TAGLN3, ATP6V1B1, HSH2D, CCR1, NALF2, NKG7, FAM222A, SEMA3A, CDC6, POU3F1, SPOCK2, OSM, ADH4, TMEM221, HEPACAM, NCKAP1L, NEURL3, CERS1, FJX1, MS4A1, ITLN2, PON3, ZBP1, MELK, FGR, PATL2, GNG7, NKAIN3, TRIM63, CHL1, LAPTM5, TCF23, RAB42, SLAMF7, STAP1, ENO3, ULBP2, MLXIPL, HOXB3, F13A1, SPI1, TTC16, LMNB1, FFAR2, HLA-DQA1, FPR2, PRAG1, ADAM28, SCN2B, RMI2, RHBDF2, POLQ, PAX3, FCN1, CORO2A, XG, TBXAS1, ELOVL6, CXorf65, OSCAR, CDC42EP2, SERTAD4, ERVMER34-1, CCL3, ITPRIPL1, SHC3, GZMA, PCDH11X, LRRN1, C1QA, FTCDNL1, HOXC11, POU5F1, SAMD3, CCL4, NCR3, GREB1L, PDPN, FNDC5, IL10RA, SPAG17, DLX5, MEST, ABLIM1, SLC25A10, SPATC1, FBXO41, SAT1, CCSER1, FAM20A, LILRA6, MACROD2, HOXB9, TNF, FMN2, PTGER2, SCUBE3, APOE, SDC4, CAPN11, MCTP2, PDCD1, PSD3, SCN7A, CLIC5, P2RY13, TFEC, OSTN, EFHC2, IRX6, SH3BP2, MAG, PIK3R6, ITGB7, XCR1, SLC29A4, ADCYAP1R1, RASGEF1A, MYOC, NR1H3, KIF25, MKI67, SLC16A10, SLC6A12, TIMP1, MATK, GRAMD1B, FOLR2, LEF1, CTSG, ADAP2, CPVL, RFLNA, SH2D2A, ADAMTS19, BCL11A, ANKRD37, LXN, SLC14A1, EPB42, MYRIP, SLC22A31, IL24, MOGAT1, ERVFRD-1, SLPI, PRR5, CHST13, PLCB2, F2, P2RX5, EREG, JAML, KCNE3, SLAMF1, MAL2, PHACTR3, TBX4, ACSM3, SHISA6, IFI30, USP2, SLITRK1, SLC7A7, COBL, EFNB1, SARDH, DLG2, RAB15, NYAP2, PSAT1, CRYBB1, SORCS1, CGREF1, TSTD1, GPR171, CPT1B, P2RY12, RPL3L, STAT4, RBP7, SYNDIG1, CADM3, RORB, BLM, CENPF, DOCK2, AQP3, F8, PLBD1, PLEKHG5, CEBPA, HCAR3, NNAT, CDH6, TSPAN13, ITGB8, PDE1C, SYNPO2L, ISM1, CD33, WWC1, GFOD1, C8orf48, TESC, LILRB1, VEGFC, ST14, CD83, CFI, UBE2QL1, RXRG, IL10, MEOX2, ORM1, FAM89A, PPP1R3B, VMO1, MYBL1, SELL, STXBP2, INSYN1, RIPOR3, UCP2, GPR4, TDRD10, EVI2B, S100A8, TNC, KYNU, ZNF671, TRPM2, SLC1A3, MREG, COL9A3, HS6ST2, FAM111B, CLDN1, ALLC, TMC6, MYT1L, HOXA3, WDR93, ARHGAP9, SMPDL3B, GALNT8, MGARP, IL21R, KLRF1, RNF207, CD5, SHISA7, AQP5, CYB561, RTN4RL1, FCGBP, HES1, CD300C, FIBCD1, DPF1, FIGNL2, IRAK3, BLNK, GRM1, SGIP1, CACNA2D4, PNPLA3, IL11, LBP, PRRT4, WNT16, PIEZO2, ART3, H2AC7, OGN, DERL3, KRT80, ANGPT2, SBK3, CTSW, PURG, FNDC10, VEPH1, CDC50B, CHRNA3, PRF1, FHL5, IRF4, ATP1B1, DACT3, ADAMTS9, C2, TACC3, EBI3, SMIM5, PLTP, LIF, TMEM176B, KRT86, SPON1, SLC17A3, SORCS3, TM7SF2, STEAP1B, TCN2, NRARP, IRF5, IKZF3, TNFSF13B, SLX9, SLC26A7, GPC3, CD244, HAVCR2, EXOC3L2, FER1L5, SIGLEC8, AQP7, GNLY, TAFA5, GRAP2, BDKRB1, SHANK3, FRAT2, C11orf96, FANCE, PKIA, CIROZ, FAM47E, RERGL, PLEK, PLD5, BICDL1, RAB27B, CD248, RASAL3, JCHAIN, VSIG4, COL19A1, EMB, KCNK6, RHAG, GRIA1, MAB21L2, S100A10, SLC6A17, NCAM1, HLA-DQB2, TLR8, GPR132, SDSL, SPINT2, DUSP6, CERKL, C6, FRMD7, RGS11, PYCARD, C17orf58, PKD1L3, OGDHL, SEPTIN3, SCAMP5, SLAMF6, CBLN4, OTOGL, SLCO2A1, KLB, LGR6, SGO1, ADAMTSL5, B3GNT5, HOXC13, PHOSPHO1, PLEKHH1, TDO2, ASPM, LTK, SLC22A16, MESP1, NKAIN2, TMEM37, IHH, RNF157, TMEM71, ZBTB32, KLRC4, IL5RA, SIT1, TREML1, GNGT2, P2RX1, CCL5, SPMIP5, IL2RB, SLFN11, CHSY3, TMEM196, GPR27, MYOZ2, TLR7, NUF2, EFCAB12, EGFL6, S1PR2, ITGAM, ADSS1, SYNM, ARSI, MS4A7, MMP23B, BTK, PTPRO, IKZF1, TMEM35A, OAS2, CAMKK1, HOXA1, TMEM74B, CDH23, MUSK, FMNL1, GIPR, WNT6, CORO1A, FCGR1A, NHLRC4, TREH, LRRC63, KBTBD8, TOGARAM2, BMP7, RASGRP3, C5orf46, TYROBP, FCGR2C, GPR19, CFD, TNFRSF21, B3GAT1, ZNF536, APLN, EXTL1, HS3ST1, HLA-DQA2, CCL4L2, PCDHAC2, TIGIT, OXTR, DPP6, BRINP1, BATF2, NUGGC, LRRC25, RSPO2, LGR5, FGF11, VASH2, CMYA5, NR4A2, SMPX, LILRA4, NTM, RSPO1, LGALS9, MSC, CDC20, TOB1, CHMP1B, ZNF395, RXFP1, TM6SF2, MEFV, TRAM1L1, ATP8A2, FUT1, WNT9B, VWDE, LRRTM1, HAPLN2, CLEC18A, RNF148, AKR1C3, GPR37L1, KCNE4, MAL, HSD17B6, CCL13, SEMA7A, ADAM8, RHEX, TMEM154, AQP9, P2RY10, CFAP92, ACE, PTGDR2, GRHL1, SERPIND1, APOBEC3A, CDH2, COL6A6, GALNT17, FANCA, LDLRAD3, HOXC9, MOV10L1, FCRLB, FETUB, IL2RA, IGDCC4, DENND1C, JUNB, CLDN9, SLC4A8, NETO2, MIA, TRMT9B, CD52, IL1B, TCF15, TRDN, OSBPL3, PLEKHB1, MYO18B, CLDN11, KRT18, CLEC4G, ACHE, STAC3, SHOX2, SHOX, CCN5, H2BC18, SLC4A3, ABCG1, CMA1, TRPM3, NLRP6, MTUS2, NUP210, ASTN1, NTRK1, DRAXIN, DES, PROK2, CD3D, SAMD11, RIMBP2, OR51E1, RHOJ, DLEU7, SIGLEC5, NEIL3, PLXNC1, HOXA10, CKMT1B, THSD7A, COL4A4, AANAT, GDPD5, CCL2, ZIC4, LILRB3, RETN, KIF19, TMEM150B, VANGL2, SH2D3C, CTSH, KCP, CDH19, KCNK13, TDRD1, TLR10, CEACAM4, M1AP, CARD9, WFDC2, MACC1, SCRG1, SIGLEC16, FCGR2B, ADGRG6, AIM2, SYT12, PLP1, SLC3A1, SERPINA5, ZNF831, ADD2, KCNJ10, C2CD4C, FCGR3B, CD300LB, LRFN5, GPR162, ARHGAP22, F7, ZNF154, SYT7, SH2D1A, ADGRL3, MARCO, HIGD1B, EPB41L4B, ARHGDIG, HS6ST3, FAM43B, XCL1, PLCH2, GLP2R, ARHGEF28, SLC38A5, PDE4D, DIPK2B, RTN1, CABP4, MYCN, FCER1G, NXF3, FOXM1, ANO2, PANO1, FOSB, RAB11FIP4, SOCS1, ESCO2, NANOS1, RASGRF2, NFAM1, LRRC2, MGAT5B, FRMPD1, TOB2, ITGA5, CCL8, KCNE1, IL32, C14orf132, KCNAB3, LRRC4, IGLON5, ALKAL2, NRXN2, ZMYND12, GJC1, NLRC4, ARHGAP39, ENPEP, CFAP90, KLHDC7B, ECHDC3, SLC49A3, ARRB2, CD163, ADAM12, GNA15, SAP25, SYT9, TWIST1, TFAP2A, HEY2, GPR39, OCIAD2
